Paper: PMC12051541
Gene lists read by software from the paper's tables and supplementary files (Rummagene). Names were converted to human gene symbols, whatever the organism studied; row order is not kept.

Column: main.nxml-Table_2-Gene
Genes (14): CACNA1A, CACNA1G, CACNB4, CSF1R, GFAP, KCNC3, KCND3, MFN2, OPA1, SLC1A3, SOD1, STUB1, TMEM240, TRPC3
